Paper: PMC10907035
Source: Rummagene, which extracts columns of genes from supplementary tables. Genes are given as human symbols even where the study used another organism, and not in the table's order.

Column: ppat.1012031.s013.xlsx-Figure_4C-Unnamed_0; ppat.1012031.s013.xlsx-SI_Figure_5-Unnamed_0
Genes (24): CKS2 COX7B CRYAB CXCL8 EGR1 EGR2 FAM53B FOSB FOSL1 H2BC8 HSP90AA1 HSPH1 MRPL23 MT-CYB MT-ND2 MT-ND4L NPPB PPFIA4 PREX1 PTGS2 RIMS4 RPS21 TRAF3IP3 ZFAND2A

Column: ppat.1012031.s013.xlsx-Figure_4C-Unnamed_1; ppat.1012031.s013.xlsx-SI_Figure_5-Unnamed_1
Genes (21): CKS2 COX7B CRYAB CXCL8 EGR1 EGR2 FAM53B FOSB FOSL1 H2BC8 HSP90AA1 HSPH1 MRPL23 NPPB PPFIA4 PREX1 PTGS2 RIMS4 RPS21 TRAF3IP3 ZFAND2A
